Gene lists read by software from the paper's tables and supplementary files (Rummagene). Names were converted to human gene symbols, whatever the organism studied; row order is not kept.

Genes (9): CD14, CD4, CD69, CD8A, IL3RA, ITGAX, NCAM1, PTPRC, TFRC
Column: 41423_2020_401_MOESM1_ESM.docx-1-Panel_TruCount
Caption: 11 were younger; and 6 had baseline diabetes, hypertension, or coronary atherosclerosis (Supplementary Table **S1**)  Supplementary material

Paper: PMC7091621
